Paper: PMC11499555
Source: Rummagene, which extracts columns of genes from supplementary tables. Genes are given as human symbols even where the study used another organism, and not in the table's order.

Column: 41666_2024_Article_174.nxml-Table_1-Classes
Genes (5): ADK, CFD, EPHA4, KLB, SERPINB3
